Paper: PMC5907423
Source: Rummagene, which extracts columns of genes from supplementary tables. Genes are given as human symbols even where the study used another organism, and not in the table's order.

Column: 13630_2018_57_MOESM1_ESM.xlsx-Mouse_gene_list-Human_gene_symbol
Caption: Using the MouseMine “Genes ⇒ Homologs” template [50], we identified 297 mouse genes as **1**  Additional file 1. Curation of mouse homologs of the SYSCILIA Gold Standard human genes
Genes (299): ADCY3, ADGRV1, AHI1, AK7, AK8, ALMS1, ARF4, ARL13B, ARL3, ARL6, ASAP1, ATXN10, B9D1, B9D2, BBS1, BBS10, BBS12, BBS2, BBS4, BBS5, BBS7, BBS9, C2CD3, CBY1, CC2D2A, CCDC28B, CCDC39, CCDC40, CCP110, CDH23, CEP104, CEP135, CEP164, CEP20, CEP250, CEP290, CEP41, CEP72, CEP83, CEP89, CEP97, CFAP100, CFAP410, CFAP418, CLDN2, CNGA2, CNGA4, CNGB1, CPAP, CRB3, CROCC, CTNNB1, DCDC2, DISC1, DNAAF1, DNAAF11, DNAAF19, DNAAF2, DNAAF3, DNAAF4, DNAAF5, DNAH1, DNAH10, DNAH11, DNAH2, DNAH5, DNAH6, DNAI1, DNAI2, DNAI4, DNAL1, DNALI1, DPCD, DPYSL2, DRC1, DRC4, DRD1, DRD2, DRD5, DVL1, DYNC2H1, DYNC2I1, DYNLT1, EFHC1, EVC, EVC2, EXOC3, EXOC4, EXOC5, EXOC6, EXOC6B, FAM161A, FBF1, FLNA, FOXJ1, FUZ, GLI1, GLI2, GLI3, GLIS2, GPR161, GSK3B, HAP1, HNF1B, HSPA8, HTR6, HTT, HYDIN, HYLS1, IFT122, IFT140, IFT172, IFT20, IFT22, IFT25, IFT27, IFT38, IFT43, IFT46, IFT52, IFT54, IFT56, IFT57, IFT70A, IFT74, IFT80, IFT81, IFT88, INPP5E, INTU, INVS, IQCB1, JADE1, KIF17, KIF19, KIF24, KIF27, KIF3A, KIF3B, KIF3C, KIF7, LCA5, LZTFL1, MAK, MAL, MAPRE1, MCHR1, MKKS, MKS1, MLF1, MNS1, MYO15A, MYO7A, NEK1, NEK2, NEK4, NEK8, NGFR, NIN, NINL, NME5, NME7, NME8, NOTO, NPHP1, NPHP3, NPHP4, NUP214, NUP35, NUP37, NUP62, NUP93, OCRL, ODAD1, ODF2, OFD1, ORC1, PACRG, PAFAH1B1, PARD3, PARD6A, PCARE, PCDH15, PCM1, PDE6D, PDZD7, PIBF1, PKD1, PKD1L1, PKD2, PKHD1, PLK1, POC1A, POMK, PTCH1, PTPDC1, RAB11A, RAB11FIP3, RAB17, RAB23, RAB3IP, RAB8A, RAN, RANBP1, RFX3, RILPL1, RILPL2, ROPN1L, RP1, RP2, RPGR, RPGRIP1, RPGRIP1L, RSPH1, RSPH3, RSPH4A, RSPH9, RTTN, SASS6, SAXO6, SCLT1, SDCCAG8, SEPTIN7, SHH, SLC47A2, SMO, SNAP25, SNX10, SPA17, SPAG16, SPAG17, SPAG6, SPATA7, SPEF2, SSNA1, SSTR3, STIL, STK36, STK38L, STOML3, STX3, SUFU, SYNE2, TBC1D30, TBC1D7, TCTN1, TCTN2, TCTN3, TEKT2, TEKT4, TEKT5, TMEM138, TMEM216, TMEM231, TMEM237, TMEM67, TNPO1, TOPORS, TPPP2, TRAPPC10, TRAPPC3, TRAPPC9, TRIM32, TRIP11, TTBK2, TTC12, TTC21B, TTC29, TTC8, TTK, TTLL3, TTLL6, TTLL9, TUBA1A, TUBA1C, TUBA4A, TUBB2A, TUBB2B, TUBB3, TUBE1, TUBGCP2, TUBGCP3, TUBGCP4, TUBGCP5, TUBGCP6, TULP1, TULP3, ULK4, USH1C, USH1G, USH2A, VDAC3, VHL, WDPCP, WDR19, WDR35, WHRN, XPNPEP3, ZNF423
